Paper: PMC4303599 (part 3 of 5)
Gene lists read by software from the paper's tables and supplementary files (Rummagene). Names were converted to human gene symbols, whatever the organism studied; row order is not kept.

Column: jgenv03p0029s1.xlsx-supplementary_Table_S2-Unnamed_26
Genes (202): RARS1, ENTPD3, ELMO1, PLPP3, PBOV1, ZIC2, MMP2, CLPTM1L, IRF6, TK1, TNRC6C, WRN, FHL1, GALNT2, ORC6, SPDEF, TBPL1, CLASRP, FANK1, TMPRSS3, OSBPL10, PITX1, MATK, LRRC37B, LIMD1, CCL11, SEMA4A, ABCA5, NAPG, TBC1D10B, CCL24, RASA1, ROCK2, MTMR7, CMA1, SAMHD1, NPHS2, ADCYAP1, H2AC6, TBC1D1, KPNA5, LRP3, GRIA2, TTPA, CD226, TTLL1, RPS6KA3, KRTAP2-1, ZNF318, VGLL4, CRNKL1, BEST1, XKR4, ACLY, AP3B2, EVI2A, ZEB2, KCNV2, EEF1A1, PRKD3, PLPP7, IDI2, BNC1, RMND5B, PTPRT, SLC38A5, EXOC7, DPY19L1, CSF2RB, CLEC3A, GPA33, C9, PRKD1, AFG1L, IDS, RND1, PTCRA, PLA2G4A, THOC6, RTL6, AP3S1, CDC5L, P2RY12, MSANTD4, DSG1, CASP6, DEUP1, CARD9, STRC, PLEK2, HSD17B10, ZFP90, SAMD13, TOP1, NFKBIB, HELB, PRSS22, SAGE1, SLC16A3, PELI1, SYCP1, RAB3IL1, SFPQ, SRY, GLB1L3, MDH1, RPS6KA6, FAM117B, CNR2, PARP6, NPM3, PNPLA7, PPM1B, USP14, MTRF1L, RPS15, SERPINB9, SH3TC2, PPP2R5D, CCDC28B, RCOR1, MMP9, NAP1L1, IGFBP1, ACY3, SET, TMOD2, KLK1, SF3A2, TKTL1, FBXO21, SLC6A7, FLRT3, TBCA, DCTN4, AHRR, RELN, MGST1, TNRC6A, MAGED1, CETN1, NUFIP1, IDH3B, SF3A1, NRDC, NQO1, IL7R, SEMA5B, EDN1, CALM3, ALDH3A2, TMEM184A, WLS, CCDC82, IFNAR1, KREMEN2, CEP41, TBX20, PLK4, POU3F2, LTBP2, CCNF, HOXB2, SSR1, NRBP2, DSTN, PTPRK, TRIM14, SSNA1, AXIN1, HYAL2, LNPEP, NRAP, SH3GL1, TMEM156, POC1A, DBNL, MAP9, RABL2A, HPGD, CYP2D6, ESAM, HCN4, BLMH, RUNDC3B, BCL2L11, MKKS, ADIPOR2, FASTKD1, TMPRSS15, CDS1, ZBTB33, SIRPD, TTLL10, LBP, SLC30A7, NCDN, DUSP5, BBS1, KGD4, TRIM59, SLC35F4

Column: jgenv03p0029s1.xlsx-supplementary_Table_S2-Unnamed_27
Genes (194): TRPA1, TM4SF19, EIF4G3, MBP, SIRPA, MTX2, NR0B1, AATF, ZNF789, BRD8, XDH, ADORA2A, DCAF6, NDP, HIRIP3, COQ5, RANBP6, TRIM3, NUDC, CYRIB, CALN1, DHX30, PRKCD, RAP1A, ESM1, ARF3, THAP11, NFXL1, KCNB1, PIK3CD, PRRG2, SETD1A, ATG16L1, TBC1D2, TMEM167A, RNF183, PARP1, KSR1, EOMES, IGF2BP1, MADD, BPY2, WDR48, UPP1, NPY, B4GALNT2, AKR1B10, ACTN1, MITF, DGCR6L, GDAP1L1, ARSK, RNF133, BRCA2, GLCCI1, CRISPLD2, NDUFB3, MTDH, BMPR2, TRIM23, TNFSF18, KIF13B, TFE3, ELOVL7, TMEM38A, MAPK11, TMEM88, FAM20A, IL6ST, NEK11, SVIL, DPP6, SPAG5, NME4, CC2D2A, TFAP2C, GNGT1, TUBB2A, MTSS1, RCOR3, TMEM175, MACF1, OAT, DOCK6, CAPN2, ART4, DMRTB1, SFT2D1, SLC6A9, CMTM5, BCO1, ANKRD18A, RASGEF1C, FNTB, HPR, PIWIL4, TENT5B, CSMD3, EIF3I, LRP8, SCAMP1, OCIAD1, PTPRH, SPNS3, TTLL4, RPS14, RIMS3, SLC38A1, GPR176, ZNF616, FBXO36, DCUN1D3, TBC1D22A, MYO15B, LY6G6C, ACVR2A, BLOC1S1, CCDC122, PRDX3, KRT74, GRIK3, TRIM33, AGPAT1, ASPHD2, FAM111B, PPFIA3, FOXE3, KCNK3, VPS54, H2BC26, MS4A7, POLR3K, GATA4, DHX34, RNF213, GGPS1, DNAH3, ADAM12, GPC1, VTI1A, CTAG1A, CPN2, ATAD2, PDK3, NAPA, DDX19B, MYD88, TCP11L1, OTUD6B, PDCD2, DGKG, RDH5, DERL2, SF3A3, RUSC2, SPARCL1, PTHLH, TARS1, ELP6, DNASE2B, SH3BGRL3, IL33, FZD4, ESRP2, TINCR, HIP1, SLC25A53, KIR2DS4, CITED4, NFE2, SESN1, RBM28, SERPINB6, LRP2, STK38L, TMEM25, OLFML3, RPRM, TOMM70, SSTR3, SSR3, PLA2G2D, ZNF335, ZNF451, ZNF714, HAAO, CD46, RGS13, APLP2, RPL30, DNASE1L2, PCDHGA3, BACH1, SLC44A3

Column: jgenv03p0029s1.xlsx-supplementary_Table_S2-Unnamed_28
Genes (186): UHMK1, SELPLG, PEAR1, FAS, HMGN1, DNAJA3, AP2S1, CFAP263, PAPOLG, XPNPEP3, RGS11, SYT9, SLC27A5, TECR, ZNF3, ZBTB1, ACSS1, HS3ST2, SOX15, POLR1E, FRAT1, LPCAT1, ZFP1, ETFB, KDM5C, SEC14L4, CBLB, VENTX, TRAM1L1, HELLS, LRFN4, NALF2, MSI2, CDV3, RORA, THRB, CBX4, CLN3, TUBB6, GLTP, CDC25B, UPK1A, ITM2B, PIGQ, CHAF1A, PHOX2A, MAP2, ENTPD7, NANS, TUBA4B, UBE3B, DBF4B, LIN7A, ATG9A, RASSF7, OTUD7A, MAGEB4, MYL1, FXYD2, KRT1, TACSTD2, PRKRA, RORC, LPCAT4, PSMG2, LHFPL6, GRAMD1C, OXR1, CHMP5, LMO7, IL13RA2, SLC39A11, CENPC, DIP2A, HAPLN4, MRPS31, KIF1B, NPHS1, GHRH, DNTT, DPEP2, TPD52, CD55, MPZL2, HES1, DFFB, EML1, RPL21, SLC39A8, SULT1A4, TSPYL1, POLE, SPATA21, IFT172, RO60, ADGRD1, SLC25A28, FGF1, SLC7A2, FSD2, KLHDC8B, DERA, CTLA4, SLIT1, PTCH1, SPINK2, NAPSA, EHD1, UBR4, SRGN, TSC1, ABHD16A, CTBP2, PCDH7, ACTG1, JAM2, KRAS, CLSTN3, SMARCA2, SERPINB11, MRPL39, CHD6, H2AJ, STX17, ARHGAP19, CDIPT, THAP10, CYB5R2, ZNF586, LRRC17, PCDHGA10, HGF, PDE6C, SLC37A1, KBTBD11, GPR68, GPX2, CTR9, PTGES2, ACSM2B, MAD2L1, DNAH5, ATP2B2, CSF2RA, CSDC2, EID3, PARVB, NCK2, SDCBP, CACNA1B, MMP8, KRT26, KCTD14, GDPD2, IFNA8, COMTD1, INTS8, STC2, EDNRB, ZDHHC4, SCML4, ANKS6, UBE2D2, ZNF12, HSPA5, CPN1, UBE2H, SEC31A, LEFTY2, CABP1, PDIA2, HHLA2, TSC22D3, DDX56, NOP10, PISD, DLST, CETN2, ESS2, ENOSF1, SSU72, NCEH1, ZNF177, DDX46, FBXO45, LMO1

Column: jgenv03p0029s1.xlsx-supplementary_Table_S2-Unnamed_29
Genes (183): LRATD2, ADAMTS6, SLC23A3, GNG5, PIP4P2, NUDCD3, GAGE4, TENT4A, CHMP4B, SEZ6L, SQLE, RAB33B, PTPRN2, IL33R, IPO7, MTHFD1L, SUOX, TLNRD1, CLDND2, GMFG, DPF3, PLGLB1, GON4L, ITGAE, ALOXE3, PARP15, STAT4, ST6GALNAC3, NAAA, SMN1, ASH2L, CHURC1, RIPOR1, HTRA4, MMP13, DRC8, MUC4, CLTCL1, FLT1, TMEM132C, SLC35B2, HDDC3, LRRC3B, RBPMS, RHOD, VMO1, SRXN1, VASP, THSD1, DNAH11, GRPEL1, MYBL2, SPATA2L, IL1R2, ZNF230, GPR160, MAP7, COX4I1, KRTAP4-12, RNF186, TIMELESS, ALDH3B1, MDGA2, CD200, CDCA7, IRF2BP2, CCL17, AHCTF1, GPR37L1, ANTXR2, NEK8, SLAIN1, GALE, DNAH17, EIF6, RPA2, KMT5A, PABPC5, UCN, AURKC, HYAL1, GDPD1, TRMT1, NPTXR, MAGI3, GPX4, PSMB7, COPZ1, MYO9A, HACE1, DNAJC30, ITLN1, MED13, MPPE1, MYOT, H1-10, LRRK1, MICU2, NT5C3B, CAMSAP3, ZNF706, DBT, JAM3, APCS, BTNL8, MDN1, DGAT2, LACRT, HEMK1, NBEAL1, BTBD2, CRISP3, RAD50, PALD1, MGP, ANXA8, MRPL2, ERRFI1, DDX21, DDX17, ABCG5, EVA1A, CNOT7, NUDT22, NONO, LAMP3, DRC3, FYB1, MFAP3, ARHGAP10, ZNF44, TRAPPC6B, DIAPH1, GPR149, PROS1, APOL2, AGBL5, SKI, POU2F2, TENT2, TWF2, RAB3A, ACTB, DNM3, MAST4, CEP152, TRA, HSD11B1L, ZFHX2, RNF148, HPRT1, WNT10A, SRD5A2, CNOT9, CPZ, FRMD3, CYSLTR2, ADH5, SMYD2, PTPRR, RAB33A, GOT1L1, SLC25A23, WNT2B, LIME1, ATP8B3, CA14, P3H3, MAP1LC3A, PIGK, H3C14, DYSF, DAAM1, CEL, GNB3, MYH3, PPM1A, PAPLN, DEFB1, LPO, CLASP2, SYMPK, COQ10B

Column: jgenv03p0029s1.xlsx-supplementary_Table_S2-Unnamed_30
Genes (174): IL22, HIC2, SPCS3, ERO1B, MAP3K12, GRIN3A, MCTS1, NR1D1, OLFML2B, DUSP16, COMP, RFXANK, WDR5B, EIF2A, STARD8, DOP1A, IKZF2, HTR1B, TMEM134, RLIM, AMY2B, ATP13A3, NCBP2, TAF4B, ACE2, ZNF234, MUC3A, SLCO5A1, AZI2, TRIM25, CYRIA, PDLIM2, RHPN2, SLC4A11, RAB6C, KNL1, KIAA1586, BARX2, INPP4A, CNGA1, SEC24A, RPRML, H2AC1, NISCH, TG, ASB5, TRPV1, SHROOM3, FYRD1, PPCS, SPSB3, MAP4K5, VCY, RNASEL, MOCS1, B9D1, PRKAB1, SLC25A22, IL1RAP, TMPRSS11A, TTC6, ABCF3, CYP1A2, APH1B, MCM10, SCNN1B, ALDH16A1, NME2, ATOX1, HFE, ACSS2, RSPH10B, COLQ, CCT3, PMPCB, TRMT11, NECAB1, SYNE2, RPSA, ZFAND2B, GCSAM, NCAPH, LRIG1, TP53RK, SSRP1, RSPH14, BOLL, KRTAP9-2, OCIAD2, TLE5, DOCK10, NSUN2, RFX5, SLC2A10, TREML4, PLVAP, SCARB1, NOS2, LY96, BBS2, ALOX5, MRPL16, ATG3, RRAD, SERPINB2, MIA3, LHFPL3, WASF2, HMGCS1, IGFBP6, PPP1R10, SRC, PIGN, SH3BP4, IL6R, MYT1L, KLHL17, DGKB, ULBP2, TMEM54, ATF5, IFRD1, PTGER2, LELP1, NTN1, MYL4, TFR2, ZDBF2, IPO13, FABP7, GAS2L1, HYAL3, SLC45A1, LYRM2, UFM1, FCAR, PRDX4, HNRNPA1, UTP3, EGFR, ICE2, PDE4D, KIF3C, GJB6, DNAJC5B, NDEL1, STX11, KHK, ITFG2, HOXD1, ROGDI, SLC28A1, VPS13B, ATP8A2, TMEFF2, ZSWIM1, INTU, FBXW4, TM9SF4, TPM4, HS3ST3A1, PHKG1, SLC22A3, TCEA2, TIMM8A, DENND2D, GPSM3, GCH1, H1-1, RBM38, CLDN2, TOB1, SEMA4C, PALMD

Column: jgenv03p0029s1.xlsx-supplementary_Table_S2-Unnamed_31
Genes (167): FGF7, CLTB, SEC23B, RHOG, RAB4B, CAMK1, MS4A8, ZNF574, SACK1D, SIDT1, TRAF3, USP26, TNFRSF11A, ARL6IP1, CRHBP, EPHB1, C1GALT1C1, EXOSC8, BFSP2, AGA, IL10RA, LAP3, IQCC, CLINT1, FOXD3, TTF1, TF, SDC4, GOLM2, QTRT1, SRPRB, MTM1, FUT5, TNFSF8, PHF14, ALAS2, PRR14, USP9X, CNNM2, HOOK1, TXNRD2, PLA2G12B, TCAP, SPTBN1, ELL, RACGAP1, TMEM67, PON2, ZER1, FAM89B, SRFBP1, C2CD3, SQSTM1, IL10, YAF2, NOC3L, BCL11B, RAG1, IFNGR1, ZWINT, ABCC1, EIF2S1, MME, HSD17B1, SLC16A4, TTC16, ASAP2, SBNO2, SCAF11, ITGB1BP1, ZBTB4, GRM8, PPP1R14C, FBXL6, MAT2B, MFSD11, PLIN4, PRDM5, SMARCE1, NXF2, INO80E, CD74, AGR3, TLL1, HDAC1, SNTB2, ELMOD1, HSPD1, LEFTY1, TPM3, AGPAT2, PAQR8, CRLF2, NANOS3, ZNF398, SPINT2, KRTAP9-4, TNK1, PCMTD1, SCYL2, HPN, TTC28, PSRC1, TMEM41A, FOXG1, HIGD1B, FBXO30, SFXN2, GDPD3, PPP2R2B, SDHA, CUL2, TMEM160, TGFB1I1, BRDT, ARMCX4, CHL1, MMP10, CCDC27, ARID3A, CYBRD1, NDUFB6, CCK, TUT4, SENP2, RHBDF2, CAMP, ELP4, LGTN, PPIE, MYBPH, GTF2F2, TFAM, PLA2G5, DNAJA4, UGT8, ZP3, ADAMTS18, DLX3, ATP5PD, SLC30A10, PAQR5, LPIN1, RASAL1, ITPR3, SEMA6D, ZNF709, WWP1, COL9A2, CDA, HMGCR, FBXL4, IMPG2, SPATA4, MLLT10, ANO8, PSAPL1, CD163L1, SLC9A1, ABCA9, CDK9, UTP11, PPY, CLDN14, TTLL5, VILL, H2BC18

Column: jgenv03p0029s1.xlsx-supplementary_Table_S2-Unnamed_32
Genes (162): WFDC12, STMN4, SERGEF, ATP13A4, FBXL7, SOHLH2, ACADS, SCD, FETUB, NDUFS1, ARL4A, HPCAL1, CPSF4, RC3H2, SCARF1, ALPP, AFP, TOR1B, DNAH6, MEN1, CRBN, UTS2R, PPRC1, CDCA7L, VPREB1, RANGRF, SPINK1, DNAJC8, SCN11A, CDRT4, P2RX5, FANCM, ACSS3, AMFR, OLA1, BEND4, CEP135, EPAS1, ADAMTSL5, GM2A, MEOX1, JAG1, ART1, ARL6, PRKACB, CDR2, ZNF283, BHLHA15, ETS1, SRSF4, AMOTL2, SFXN4, RASGEF1A, CHN1, TAB2, PLA2G12A, PDSS2, SLC68A1, NKX3-1, TRAPPC10, PNMA5, ALPL, COL15A1, RAB20, THAP1, EEIG1, TFG, ACAA1, ERFE, TGFBR2, ANKRD7, MRPL51, THAP3, CFAP251, RDH11, SPATC1, ZNF569, TRIM16, RND2, CHRM3, SAR1A, AP4B1, YTHDC1, GTPBP4, ATP13A2, H1-2, ZNF589, BCL2A1, NOTCH1, FAM89A, SV2C, ABCA4, ELF2, SLC27A6, IGSF21, KLHL41, SLC14A1, FOXQ1, PRDM1, TMEM121B, ZFYVE1, NINJ1, PEPD, ANKRD13A, TJAP1, LRRC4, E2F5, FTH1, POP5, CCL26, DCX, ST3GAL6, LZTFL1, MST1R, CAMK2N2, KLK6, EIF5, KRTAP9-8, STXBP2, SMC2, FEM1C, ANKS3, NHLH2, MCM4, SELL, RPS6KL1, PATZ1, CDS2, TTC9C, PCMT1, DYNLT3, MSC, SNX21, RPL35, TEAD2, H6PD, MTX3, PHKB, BOC, GLYAT, PER2, RAB3GAP1, FBXO16, MRPS2, DYNLL1, TMEM86A, PHTF2, GPS2, TAF15, GPS1, LGR4, ANAPC13, TPRA1, GTF3C6, EPHA1, PUS7L, SAFB, ORC1, FAM110C, PARVA, RFXAP, OSGEP

Column: jgenv03p0029s1.xlsx-supplementary_Table_S2-Unnamed_33
Genes (159): SPNS1, ZFP2, PLEKHF2, ZC3H12C, DDX6, KRTAP5-8, NGRN, ITGAD, RBM12B, PRICKLE4, DRC2, POLR3F, DNAH12, MSI1, ADAMTS15, SNED1, COPB1, GTF2B, PABPN1, FYN, FAM135A, ATP1A1, ARMCX2, ASF1B, ENOPH1, PI3, DLD, BTBD16, SLC34A3, G6PC2, PPIA, MUC17, DHRS1, PTBP2, ZNF669, NSD3, EIF2AK2, TXNDC15, NUP62, KLHL14, ALDOB, ZKSCAN7, VAMP3, LPGAT1, HTR2C, NIPSNAP2, GNAT3, PPIP5K2, BLNK, RALB, PFN3, CNTN3, SPP1, SRGAP2, CYP7A1, APPL2, H1-5, RP1L1, CSNK1E, SLC6A2, TXNIP, SV2B, SECTM1, RAB10, SESN3, FIZ1, SMPDL3A, SPC24, GOT2, TLE4, KLHL21, KCNB2, MUC20, NRCAM, IKZF1, SLC24A4, OPTN, SLC16A13, MXRA5, UQCRB, ACSBG1, BRIX1, POFUT1, PRX, TSN, SERPINA1, PCNX3, PFKL, CREB3L4, MOCS2, ADCY1, UBALD1, ANKRD42, IL12RB2, RFX2, PSME4, WIPI1, PLS1, CASP8, SLC30A4, ERBB2, SLC1A5, SLC7A8, P3H2, SMARCD2, GRAMD2A, PPM1G, EXOSC7, HAS3, CALML5, DLC1, DSE, MPHOSPH6, P2RY2, SGCA, AMHR2, ST8SIA6, EZR, XPOT, ARRDC2, ADK, KLHL18, SLC45A3, ZNF483, PDGFRA, NUDT21, WAC, NELFCD, KDM6A, RAB26, BTBD9, RCOR2, ELOVL2, DPYSL2, TMEM182, GLT8D1, SEMA3F, TSHZ2, DIRAS1, FAM133A, WDR27, THAP5, SPZ1, CUTA, EXOC6B, GLIPR1, CCDC14, HEATR6, TCL1B, UQCC1, GALNT8, PEX5L, ADORA1, MPP1, ANLN, VARS2, LRRC37A, PRKCQ, WRAP53

Column: jgenv03p0029s1.xlsx-supplementary_Table_S2-Unnamed_34
Genes (151): NIPAL3, DAPL1, CDC42, GCGR, LRBA, HKDC1, RARS2, DGKD, RABEP1, FABP6, CDH1, FAF2, RGS3, ADNP, IL2RG, LRRC3, CTSK, PIK3AP1, SLC5A6, E2F7, DAB1, UBFD1, RSPH1, UBALD2, EXOSC10, PPID, HRAS, CARD6, DOCK1, PCDH19, ZNF566, CCNE1, PLD5, CPAP, TNFRSF10D, DDX47, ELP1, SCP2, UBIAD1, ATP23, KIRREL2, CFD, USP3, MTO1, SNX24, SRP14, FOXO3, DDX41, SEMA6B, HTR2A, PRSS16, FRAT2, JADE2, SYT13, BAMBI, KRT23, PLAGL2, KRT84, GDF10, NOTCH2, LYZL1, LRRC39, ARSF, SYT6, TCIRG1, SPSB1, RIPK3, MMP23B, THAP9, DIPK1A, GREM1, KMT5B, MUC6, LYPLAL1, EHD3, ORMDL3, KLHL2, CD63, CCDC91, NDUFB5, HDAC10, DYNC1I1, TIAM1, SYNC, YTHDF3, KIF5C, ATP6V1E1, GATAD1, PRKCH, SMC4, SLC35A1, WAPL, CACNA2D2, BDKRB1, FFAR4, S100A12, PPP1R3B, ZXDC, FOXN3, COQ7, KRCC1, ZYG11B, CD300E, GFOD1, MIX23, CANT1, DPEP3, FIS1, KCNIP2, SETD1B, SLC5A9, NSMCE2, NHS, HNRNPLL, TMEM17, TAF1A, TMOD1, TLR3, SIRT4, MOS, PLAAT3, GABRR1, RBM19, SRRM1, FNDC3B, ZNF611, CDK11B, GPAA1, NNT, DTNBP1, CPB2, LAMA3, POLE3, FAM234A, TFB2M, PAX5, IFT140, UPK1B, ZNF124, MPP4, MAGEB1, RYR1, ANGPTL4, CLIC3, CNOT12, KBTBD8, BLVRA, NOX4, RNF166, CELA3A, ZNF689

Column: jgenv03p0029s1.xlsx-supplementary_Table_S2-Unnamed_35
Genes (148): KLK3, DLK2, RAB38, VTI1B, MRPL30, TOPBP1, WDR35, LMF2, GABBR2, CANX, LEPR, STARD7, AMPH, BCR, RGN, SCOC, GPD1L, MLPH, SMYD1, AKR1A1, CYB561A3, PICK1, ASB2, CA2, ACR, GDF15, H1-8, SCFD2, RASSF6, RXRB, FAM107A, ZNF365, HSPA2, CARD8, BIRC2, LMO3, LMNB2, ARRDC4, DENND4A, DENND2C, TACC3, IDO2, ITPKB, AHSA1, DACH1, USP25, CDH9, ZGPAT, CASP1, KRT7, TPMT, SLC47A2, NT5DC1, APLN, SHF, PLXDC2, CUX2, SLC16A6, CD81, PTPN6, GNAT2, PLCXD3, NUDT4, PLEKHG3, TTC7B, NTHL1, HINT2, FABP5, NUCB1, USP15, PADI6, PALLD, WASF3, METAP1, CDC42BPB, PIR, HRH1, PTPRJ, PRSS21, NASP, TRIO, FCGR2B, DHFR2, PSMD7, COLGALT2, NMB, DNAI7, ATP1A4, SLC30A8, GUCA2A, PHF19, NDST3, ARAP3, PCDH20, FKBP14, ADH4, PITPNA, MS4A6E, SLC5A3, P2RX1, FKBP4, UGDH, FAHD1, ZC3HAV1, ACVR2B, CACNA1E, PURA, CCDC138, HYCC1, NXT1, CCDC38, RBBP9, APIP, KBTBD6, AQP9, ALKBH8, WNT7B, ANKRD39, HS3ST3B1, NDUFA12, CFAP36, PUM2, JRKL, CHCHD2, EGFL7, TMEM61, PRIMPOL, ABCB7, GADD45A, SPARC, PAFAH1B1, ID3, RNF114, OTUD4, SULT1A2, GLYATL1, RAB7B, CFLAR, SAMD1, ZNF668, SLC9A3, SAP30L, EXPH5, DPY19L2, YWHAE, E2F4, QTRT2, ANKRD26

Column: jgenv03p0029s1.xlsx-supplementary_Table_S2-Unnamed_36
Genes (140): RASD1, LHX5, IFNGR2, ZMYND12, RABGGTB, SULF2, SPSB4, APOBEC3H, SOCS1, GAS2L3, FAT2, ADPRHL1, RAB9B, SVOPL, LRIG3, SYF2, MTIF2, ACBD4, HCFC1R1, CD177, ADGRL3, SSH3, MMACHC, RFX1, NCOA2, GNB1, NID2, TESMIN, JAK2, ANKMY1, IMPACT, TCERG1, CAPN14, RNF34, SH3GL2, DNAJB6, TFPT, SULT1E1, CHCHD3, SOX2, HMGB2, IDH1, SAMD14, CCDC3, IL36G, RPS6KA5, TIMP2, PCID2, ZNF324, CRYAA, ZFPM1, WDR73, TMA7, MLH1, HIPK1, BPHL, TFF3, MYH6, FCF1, RTCA, PSMD1, SLC6A20, RNF152, GPN3, SUMF1, PHF13, VPS26B, MMD2, GUK1, LXN, P2RX7, PLXNB1, FLAD1, ZBTB38, CHRNE, SLC25A32, BHLHE22, SSBP4, CSAG3, F7, PTPRM, ENOX2, ZNF653, INPP5B, FCHSD2, SGK3, PLCG1, CHRNA3, THAP2, UGGT2, SLC25A18, NAV3, CRY2, MUC1, NDUFB8, RAMAC, CTF1, SPAG1, TSC22D4, RMND5A, KCTD16, SATB2, DYNC2LI1, TOMM40, MMP7, SCTR, RAD54B, OSR1, TNFRSF1A, ZSWIM5, SPACA3, KIF22, TGS1, APOBEC4, CABLES1, HNMT, GMIP, TTYH1, STARD9, ARHGAP35, INHBC, ZNF467, PIP4K2A, NPR3, PRKAR1B, MARK3, SLC38A2, ITM2C, CEP295, FOXL2, SOX9, APOBEC1, HS2ST1, NR2E3, CMTM4, RPUSD1, ZFAND5, SLC15A4, LMAN2, DDX18

Column: jgenv03p0029s1.xlsx-supplementary_Table_S2-Unnamed_37
Genes (138): NRROS, AEN, TAPBP, FGL1, SEC24B, MT3, DIAPH3, PNPLA8, PIM1, ZDHHC21, ARSA, GPR132, TMCC1, CREB3L3, SLC35A4, TRIM69, ANGPT1, MTCL1, RP1, PAWR, AMIGO3, CELSR1, NUP35, ESRRA, CTDSPL, PRPS1L1, APBA3, KCNJ8, TMBIM4, ETFRF1, BCAT2, TAGLN, RFTN2, MAEA, DGKE, PRPSAP2, MAPK13, RGS16, ISOC1, ACAP2, HOXC13, ST6GALNAC5, SYPL1, MPV17, SLC12A9, CPT2, TEX15, BRI3, IL20RB, SERBP1, KEAP1, ZNF285, MAGIX, EDNRA, JAKMIP2, RAB1A, DMRTC2, AGAP1, TESK2, COMMD7, RBMS1, RPL37, CKLF, SLC30A9, UTS2, ARL13B, ADRA2C, ZFPM2, NEK3, PPP1R2, PRR15, GPR137B, GRIPAP1, SYNPO2L, MASTL, ADRB1, GBGT1, CDH10, TOMM34, UHRF2, L3MBTL1, PDE8A, SLC35E4, DLL1, XPO4, TENT5C, EXTL2, TBL2, FAM124B, IFT122, RTKN2, LMNB1, HGSNAT, FBXO2, NOSIP, GFUS, APOLD1, ASAH2, LRRC56, FASTKD4, FOXH1, RAB30, COL7A1, FAM24B, PRG4, PKHD1, KIF9, GSN, RPRD2, PYCR3, PRPH, UGT1A8, OBP2B, DAD1, PRPF18, OGDH, BRPF3, LTF, SNCA, CDC23, SLC35A3, OSBPL3, BLOC1S2, DTWD2, ORAI2, ATG5, PHYHIP, LTB4R2, NSDHL, SHD, LNX1, SENP3, MYH8, TMSB10, CDC20B, HMGB1, KRABD4, PFKFB4

Column: jgenv03p0029s1.xlsx-supplementary_Table_S2-Unnamed_38
Genes (133): ELAVL1, SMPX, INPP5D, TTC31, CASP7, HGS, PKM, PLCB1, PPP1R3A, SKIC2, LIMS3, ARHGEF10, DOCK5, RAB27B, DMRT2, ZMYM3, GPR82, GPM6A, SNU13, MEPCE, SOX6, CYC1, BFSP1, KLC3, TACR2, TENT5A, CCDC124, GRAMD1A, BOD1L1, TUBGCP2, TFAP2A, MRPS30, MTAP, DHX37, COPG2, RNF175, CCM2, PHACTR2, IL7, FBXO9, POLI, MRE11, E2F2, GAGE1, KRT19, CAVIN2, LRRTM1, DSC1, PASK, AGPS, SNRNP40, AKTIP, CEMIP, BTNL3, UBE4A, TET1, MOSPD3, FOXJ1, ZW10, SOX13, IL23R, SRSF9, ZBTB11, TBC1D31, SUCLG2, TBK1, ITGB5, ZNRF3, DRAP1, ADM, PLCB4, FLT4, TNC, NOP14, SLC6A5, HSPA8, RASGRF1, M6PR, G2E3, SCGB2A1, MAPK10, ZNF146, ZSCAN16, DEDD, BIVM, TEX2, ASPA, RAX, BBS5, ZBED2, SDHD, SLC31A2, FOXD1, MEF2D, SERTAD3, RFFL, RBBP8, TMED1, NHSL3, RCAN1, PPP2R2A, SLC22A13, BLZF1, MIS12, ZBTB10, MPHOSPH10, COPS8, G6PC1, UACA, TNFRSF10B, LRAT, ZNF385A, INPP5A, LTBR, NGLY1, UTP6, REST, GSTT2, BTG4, LMAN1, TESK1, SERPIND1, METTL16, GALNT9, CD4, DPY19L3, NDUFAF1, TEX13A, UBE2A, RBP5, EIF3H, OBP2A, ODF2

Column: jgenv03p0029s1.xlsx-supplementary_Table_S2-Unnamed_39
Genes (129): UNC119B, CLXN, CIPC, GTF2E2, MERTK, TSPAN33, TTC9, ATXN10, HNRNPL, CA8, INPP5J, NBL1, KLHL42, DDX39A, PLPP1, SMARCD1, GTF2H4, CPNE3, FMNL1, FUNDC2, ARL9, NCK1, HOXB5, GPR17, NKAP, CNR1, NDUFS7, SUMO3, PTGES, TM9SF1, RNF5, GDF2, ATP13A1, PPM1H, ADPRS, PARD3B, CFL1, JARID2, NIPSNAP3A, CCNB1IP1, COX6A2, TPH1, HNF1A, COBL, IL4R, HOXC11, SPIN1, ARTN, HPX, HOXA5, PSMA5, KLHL4, UBAP1, PHLDB1, RAG2, ZFAND1, CLCA1, PLAC1, PAIP1, CYP7B1, SLC24A1, EML5, PRKCG, MAP2K6, GULP1, TMEM131L, GNL1, ZPBP2, ERMP1, KIRREL3, SYT4, PIGP, KCNT1, TOP1MT, CHIC1, CHI3L1, ARHGAP5, S100A7A, RAB35, PGGT1B, SUGT1, NR1H4, ZNF326, PIP5K1B, FOXA1, ZNF175, IFT27, PNPLA1, ANGPTL2, IFIT1B, NUP98, KY, TUBB, RCBTB1, ATXN7L1, SLCO1B3, SLC4A9, ULK1, ANK1, DHRS9, DNASE1L1, LIM2, NEURL2, GRP, NPC1, KCNJ15, ARNT2, RPS16, DEDD2, TNS3, CDK2, PEX13, MTHFD2, LPL, IGFLR1, RRN3, CEBPB, NCOA5, ZRANB3, SDCCAG8, LIPG, ARFRP1, VEGFA, H2AX, AGO3, CLMN, MAP3K1, DLGAP1, MAPK15

Column: jgenv03p0029s1.xlsx-supplementary_Table_S2-Unnamed_40
Genes (128): ORMDL1, ARHGAP17, NCOA1, ZNF407, CPLX3, SFRP1, BCAN, LARP1, PCLO, GOLGA1, CLDN23, LAGE3, SLC25A35, DUSP6, SIDT2, UBE2B, PPIC, BTBD6, MAPKAPK3, POLDIP2, HAND1, YBX2, RAB21, AGTR1, DUSP7, SOWAHC, CHRD, B4GALNT1, NSD2, PDHX, HM13, SRSF2, PCBD2, AJUBA, CDC50B, CCDC54, SHC2, INTS5, EFS, GMEB1, SLC13A4, C1QTNF1, ATG4B, ACSM2A, ARHGAP42, GIPC2, CHST11, PSORS1C2, KCNA2, DLL4, RMDN1, LRRC15, MKNK1, KLF9, VIPR1, RPS6KC1, CSRNP3, NOL9, STAT3, JSRP1, RSPO2, APBB1IP, ADARB2, NEBL, DLX4, RNF157, ZCCHC2, SH3BGRL, DNAJC15, HSPH1, NXF1, TOM1L1, LYN, NEK4, PBX1, MOSPD1, FLII, RGS22, SLC10A4, XKR6, TASP1, MTERF1, NLRP2, ATOSA, HEYL, ECHDC3, DAP3, SNRPA, PLCXD2, SEC61G, PPP4R2, ELP3, CXCR4, PLCH2, DCUN1D1, TMEM38B, GYPC, SLC29A2, MAFA, ST8SIA3, PGRMC2, IL1R1, ELL2, PSME3, ZHX3, ISG20L2, CDCA4, SPEF1, BRAP, UBR1, ABHD3, ZNF248, ZBTB17, KLKB1, RAB28, GPR108, ANKRD28, RAVER1, EP400, ZNF606, LCA5, ING3, RAB4A, AGMAT, PHYHIPL, HMG20B, AMPD1, NOL10

Column: jgenv03p0029s1.xlsx-supplementary_Table_S2-Unnamed_41
Genes (120): PPFIBP1, STARD3NL, NGB, ACSL1, CYP4F3, PPP1R11, PAQR9, CDH4, ZNF395, IFT70A, ALDOA, HINT3, HMG20A, CCDC66, GAN, ZNF786, CAMKK2, NRG1, MYL9, GPR35, GTPBP8, SLC25A1, SAMD11, EDEM3, GCSH, TNFSF4, ABCC5, MSMB, ADRA1D, RCN2, AP1G1, SENP1, FGB, CAMTA1, CRYZL1, NMRK2, GPX3, PAQR3, ME1, CLEC4M, EMC8, ESPN, TRADD, RXYLT1, BDKRB2, GRSF1, RERE, NDUFA8, ADGRG7, SYCE2, KAT2B, UBR5, HRC, NUBP1, SPRYD4, ADORA2B, VEGFC, SIGLEC11, ITPKA, FANCC, FN3K, CDC123, FUT8, ABLIM2, SLC30A1, POGLUT1, HEMK2, ARPC5, ADAP1, TRIM24, SNX2, SRF, FCN2, GTF3C5, ZBTB20, SCAMP5, TGFBR3, KCNK10, POLR2A, FGD3, DHX33, CKAP2, LCTL, MRPL27, DSCAM, PRR18, MPP7, GPR156, STT3B, NINJ2, MAL2, ABCA12, PTH2R, TXNDC8, NSMF, HELZ, PJA1, ZNF544, BRF2, MFHAS1, CCNG2, ZMYND10, PRRG4, MAB21L2, KCNE3, CCR2, ZFAND3, SEC23A, CAND1, ARMCX1, ID2, APOBEC3F, LRP2BP, SLCO2A1, CRB1, MTTP, PGK1, RBM4, WFDC1, PSMA2

Column: jgenv03p0029s1.xlsx-supplementary_Table_S2-Unnamed_42
Genes (119): COL13A1, FLOT2, TSPAN5, DCK, KCTD3, HESX1, PIGY, SEMA3A, ZNF440, CDC14B, EIF3E, MRGPRF, SLC41A1, STYXL1, RNF182, CACNA2D4, DNAJC24, CGRRF1, STARD13, ARHGEF4, TPH2, FNDC4, CST8, TAF1, PLEKHM2, SSR4, OBSL1, RNF112, ABCC6, SRPK3, NLN, THUMPD3, DUOX2, NXT2, LRRC14, EBAG9, PARP4, TICAM2, PRKCZ, TRAF2, SORT1, AGBL2, PAGE4, JPT1, WDR72, CLPB, TH, MINDY2, SEC24C, EED, CEP192, PAK6, DDX27, HAUS1, HDAC9, GALNS, ZFAND6, PHF20L1, ANKRD30B, LITAF, HYLS1, MYOM2, NABP1, ZNF568, SLC12A5, CNIH3, LIN7B, MVB12B, SF3B2, RNF103, TRHDE, HEXIM1, CCDC13, PTGR1, YBX3, BRD4, COMT, COPS3, RABL2B, NUCLEOLIN, GNMT, TMEM50B, MSTO1, WASHC5, PLEKHA2, EHD2, PNLIPRP3, PI16, THYN1, RBPJ, VRK3, SDC2, CFTR, DPAGT1, MPZL1, SLC7A7, DSC2, MDFI, ANO1, ARF5, ITGB7, MYO5C, HEATR3, PDZD2, TRPM3, NCALD, GPSM2, FCHSD1, ARHGEF18, DUSP9, CCS, RWDD4, EIF5B, DNAJC4, S1PR2, KYNU, GLOD5, DDHD1, LIX1

Column: jgenv03p0029s1.xlsx-supplementary_Table_S2-Unnamed_43
Genes (117): GOLGB1, EPHB4, DUSP12, OAZ2, LLGL1, PKD2L1, CCDC88B, CRIP1, FBXW7, SPRY4, ACHE, STK33, RPS3A, PANK2, NGF, NECAP2, MBTPS1, SACK1B, SPTAN1, TTC32, ARIH1, BZW2, TMEM139, PPP2R2C, ETFDH, B4GALNT4, DNAJB9, PSTPIP2, ABHD13, LONRF3, ECSIT, UCK1, FYTTD1, ETNK2, NIPA1, TRIM8, CREG1, GAS7, IP6K1, ORAI1, SHBG, FLOT1, RPL39L, SLC7A6, TBX2, TRPV4, PIF1, SPG21, NXPE3, ODAD1, SCIN, PCSK5, ACP1, RNF25, RASSF5, SMAD5, ATP5IF1, BCAT1, GRK1, CKMT2, HSPB9, CYB561D2, CAMLG, SYT1, TSPAN14, DSEL, CYB5R3, DMRT3, AFTPH, LOXL2, ZNF334, PCYT1B, KCNJ3, OTOF, SLC35E2B, CPA3, CRABP2, MRM2, JAZF1, PCGF1, OGFRL1, MYOG, MRPL41, POMT1, CUL1, KIT, NKX2-8, RPP25, PRMT8, UBE2S, JAGN1, NPM2, SLC25A33, ECEL1, STRN3, MTPAP, ZNF441, PAPSS1, TMEM165, ABCD3, EGR3, CLEC4F, AFF1, CTHRC1, KRT12, PGLYRP4, WWC1, CENPT, ADCY2, LSG1, HHEX, FNBP1L, IER3IP1, ST6GAL2, GLMN, TIMM50, PELP1

Column: jgenv03p0029s1.xlsx-supplementary_Table_S2-Unnamed_44
Genes (113): KCNA6, LSAMP, SNX1, PPP2CA, IER5L, ADAMTS9, SRSF8, DUSP3, PLEKHG2, ZBTB46, TXN2, TBC1D8B, USP22, KRT10, ANKFN1, LRRC23, PLOD1, PSMD3, NOMO3, TRIP12, CBX5, SGCG, DNTTIP2, POU1F1, BIN1, SHMT2, COG5, UBE2E3, ACTRT1, UTRN, GABRE, CD9, PCDH17, ZNF552, MAP3K7, TNFSF10, HSF5, FUT6, RAD52, HOPX, ZDHHC9, NIPAL1, VIRMA, UNC13A, HIC1, ARV1, SLC6A1, PRPS1, GGA1, RBM10, DISC1, NID1, NCS1, CTDSP1, KDM4B, PDCD6IP, RNASEH1, ARID5B, SBF2, CYP11B2, OXCT1, CAPN5, ZBTB16, COG2, TFRC, CDH3, PARD6A, LARS2, PML, PTPN7, DIO1, KLHDC7A, APOD, SLC25A51, EMX1, PCBP3, INSR, MBD5, DAPP1, RAPH1, CHAC2, HIPK3, ZNF442, COA3, COQ6, POPDC1, IGDCC3, APOBEC3B, INSL3, ASCL2, PABIR2, DDIT4, NUDT16L1, SPRY1, DNAH1, TNFSF14, UPB1, LRTM1, TAC1, KCNK6, ZNF37A, ZNF587, ETFA, MYO18A, ABCG2, SPESP1, SGMS1, RPL6, TMPRSS9, FUBP1, SLC6A4, KDM3B, PSMD11

Column: jgenv03p0029s1.xlsx-supplementary_Table_S2-Unnamed_45
Genes (112): HSP90B1, WWC2, TSPAN9, LZTS1, COPB2, MAP7D1, ENPP5, PABPC4, RRAGC, USF1, GFOD2, AGTPBP1, AGFG1, PCOLCE2, MPHOSPH9, PMAIP1, DROSHA, HACD4, REN, NDOR1, SAE1, TMEM132A, CCDC141, DLG3, CHST1, NEUROD4, LHX6, OSBP, ELAVL2, PROK1, ANTXR1, SIRT2, DRAM2, PLRG1, RAB32, DUSP4, IKBKE, OGFR, ETNK1, ZFP62, SCNM1, ERCC5, POPDC2, USP13, IGFL1, TAF11, TMEM74, ZFYVE21, GNA12, ERLIN1, CDK5R2, DBI, STX1A, RPL5, ZNF33A, S100G, HMGCLL1, CABYR, PTER, ACKR1, NARS2, NHLH1, ASAP1, NPNT, SYK, COX19, ATG16L2, SRSF7, COCH, ZBTB7B, DCT, FCRL4, CCNG1, MBD4, NR1I2, P2RX4, PDCD6, SGCD, RAD23A, VIT, IFT54, ANKRD44, UVRAG, PLEC, IL24, UNC50, BHMT2, RHOC, ASCC3, TGFBR1, XAGE3, CIAPIN1, ZNF281, RUNX1T1, ATP6V1C1, ZNF770, CYP2A13, CADM3, IK, DUS1L, AIMP1, AK2, PPIL6, RTN1, CXADR, CDC42BPA, CRLS1, PURG, VTCN1, DACT1, XYLT2, CENPL

Column: jgenv03p0029s1.xlsx-supplementary_Table_S2-Unnamed_46
Genes (107): ACTA1, UBE2D1, IQSEC1, HMGA1, SLC16A11, HCN2, HIP1R, VKORC1, NBN, SLCO3A1, ANP32B, CAPS2, DVL2, MAGI2, POLD4, GPHRA, BTF3L4, SLC2A14, ARHGAP28, ZNF174, TNFRSF6B, FAM3C, INTS6, PRDM8, RAD17, BARHL1, PRKAA1, ZNF564, AP2B1, KCNK7, FZD5, SLC6A6, POLR3E, TARDBP, VPS37C, GAS6, SNX25, PARK7, WDR13, CRP, THBS3, PIP4P1, WASF1, GORAB, TAF2, GRTP1, SNAPC1, GSTO1, ASXL3, TXNDC16, NUP160, TRIM38, KCNH2, CABP4, CNPY1, SLC22A10, CDKN1C, SPATA20, HNF4A, PTPN20, ZNF267, ORC4, ECI1, SH3RF2, STYK1, BCL2L14, ZNF226, MC1R, TMSB4X, STIP1, PELO, KLHDC9, PDE8B, RBM47, NRM, HMX1, LEPROTL1, LAS1L, ATP6V1H, KRT222, ZBTB44, CLDN12, LAPTM4A, LAMB2, SCNN1D, TOX4, EXTL1, DIRAS2, FBXL12, LPXN, BTG3, LRRC8B, CETP, BHLHE41, SYNGR4, CNKSR3, BMP2, KNDC1, XPA, MECR, SH3BGR, POP4, IL18, TCTN2, MTRF1, RGS20, MSRA

Column: jgenv03p0029s1.xlsx-supplementary_Table_S2-Unnamed_47
Genes (105): STK40, FRMPD4, ZNF480, HSH2D, CECR2, CNKSR1, ZNF623, GSTP1, ROBO2, ASB14, G0S2, CASD1, SCNN1G, SLC43A2, NRG3, BOK, SLMAP, CALCOCO1, PLEKHB1, RGL2, HMGN4, IRX4, CENPQ, PAM, DYNC1I2, MNT, CALD1, RNF128, SAA4, KLHL32, FKBP5, KSR2, TERF2IP, INSIG2, RLN2, TRAF3IP2, SH3PXD2A, SMAP1, CFAP70, TRIM73, GALNT10, USP6NL, PTPN22, ZNF775, KCNH8, EIF5A, IGFALS, POU3F1, GLRX, CDKN2AIP, MDM4, SLC27A3, LRRC7, BMP2K, RPAIN, ZMYND11, TBXA2R, KPNA6, RTL5, ACOT4, DOCK7, HERPUD1, KIF1C, PPP4R3A, IL13RA1, KIF13A, STAM2, OPRL1, FBXL8, TBX6, KCTD9, ING1, G6PC3, NHERF2, CKM, HSPA9, CCDC71, EFEMP1, SLC16A8, PCDH9, LMAN2L, NEUROG2, EPS15L1, AVEN, IMPA2, MRM3, RNF187, PARD3, TOX, DHRS7B, AQP1, CBFA2T2, KLF5, ZC3H8, FSCN2, EIF2AK3, NGDN, UBQLN4, NIPA2, ELAPOR1, PIWIL1, DNMT3B, SERF2, JOSD2, POMP

Column: jgenv03p0029s1.xlsx-supplementary_Table_S2-Unnamed_48
Genes (99): RABGGTA, KLHDC8A, PIK3R4, AGPAT5, CEP85, ARIH2, SCAF8, RHOBTB1, RGL1, SV2A, EIF2S3, TELO2, MAPK8, PDK4, RAPGEF5, SCRT1, SCARF2, COQ4, IWS1, GTF2E1, PPFIBP2, TMEM60, LHX2, CELF4, ST6GALNAC6, SLC15A1, PIPOX, BCAS4, CORO6, CLDND1, AP1S3, CACNA2D3, BMP6, SLC25A37, TPBG, KPNA4, GDI1, AGO4, TRIM7, CD82, LRRC4B, SNRPA1, MRPL52, TP53INP2, ZCRB1, MCM8, STXBP4, CAVIN3, PANX1, ZNF813, CDK2AP2, DEGS2, CCNC, ZNF354A, RIN3, GPR137C, INTS10, NQO2, WSB1, DYNC2I2, VAV3, CDC42SE2, ZDHHC6, YPEL3, WFDC6, DACH2, CRYBA2, CAMKK1, LRATD1, ITIH2, CNOT1, PARD6G, RPLP1, TMEM51, MLC1, DNAI4, THOC1, HEPH, TNNI2, UBE2K, AFDN, MRPS27, LCOR, ENTPD1, GUCY2F, GSDMD, CDKL1, METTL2B, PRKCI, TMEM115, ALKBH7, SERF1A, RPP38, PIGC, BRD9, LONRF1, PLEKHH1, STAG3, CEP162

Column: jgenv03p0029s1.xlsx-supplementary_Table_S2-Unnamed_49
Genes (98): WSB2, RAB1B, LTBP1, ZCCHC8, AJAP1, CPNE5, HAUS7, ZP2, ZNF595, PBX4, ANO6, MLKL, EBF3, DENND6B, INTS3, SEPHS1, ATP6V1F, GHSR, WIPI2, CYP2S1, CHSY1, CSMD1, POMGNT1, SRGAP1, ATAD3C, CCNL1, SNRPC, PTPRZ1, SERINC2, PRKN, NUP153, PLPBP, SEZ6L2, KCNK1, ADGRG6, OXA1L, COMMD2, HEPACAM, ANKMY2, PDE1A, ADGRF4, MNAT1, TPSAB1, SNAI2, MXD1, PACRG, FARP2, ERMN, YPEL1, SLN, TIAL1, GRK3, LYRM4, RPL38, FBP2, GIGYF2, RAD23B, ARRB1, FSCN1, SH2D5, PTDSS1, ZSWIM4, SNX30, INSIG1, GATA3, MGST3, MANBAL, PBX2, CTSO, LMTK3, TRIM45, SEMA4D, GLUL, ARL3, ZBTB24, LBR, INHBB, SCN2B, ZNF773, FHOD1, RAMP3, DNAH12, BAALC, SORL1, SULT1C2, DCTN5, USH2A, RRP12, ROPN1L, HERC4, ALG5, YY1AP1, AADAC, BICRAL, YLPM1, SDS, A4GALT, SETMAR

Column: jgenv03p0029s1.xlsx-supplementary_Table_S2-Unnamed_50
Genes (100): DIO2, ARL5C, ATR, OBSCN, IGFBP2, TTLL7, NRG2, RPL27A, CCDC22, BBS7, PROX1, PTH, ARL4D, GALNT11, CCDC144A, PUS3, TGFB3, GJB1, GMPS, NDST2, DARS2, GJA5, NCOA7, ZNF688, SH3RF1, CALML4, ERGIC1, MYB, ICAM3, PRRT1, TAF5L, SOWAHB, DCHS1, PRPS2, SASH1, GRIN1, GTF2H1, ZMYND19, BCL2L13, TNFRSF10A, PALS1, LRRC2, TMEM35A, FBXO8, KCNH5, TOR1AIP2, FBXO4, RHEB, ZC3H12B, ADPRH, PAF1, KHDRBS2, LRRC8E, AFG3L2, CYP27B1, KIAA1143, DNAJC18, DYNLRB2, FHIT, GLO1, CPLX4, AGBL4, EIF4E3, CHKB, CDK13, NR6A1, ACBD3, TBC1D13, REPIN1, MAPK3, MED1, DFFA, PTPA, NEU1, LYPD2, NUMA1, CLIC6, GC, ZMPSTE24, NAXE, TFB1M, EBF2, PTPN3, PHACTR1, AK5, POU4F2, ITGA7, FOXF2, FMNL3, ADAM15, SLC35D3, UBA6, PTPRE, MFSD8, ABCC4, MAP3K4, GIT2, TMEM184B, MS4A5, ZNF479

Column: jgenv03p0029s1.xlsx-supplementary_Table_S2-Unnamed_51
Genes (94): CACNB1, FGF13, BAZ2B, ARF4, DAPK3, SLC28A2, BANP, FAM13A, PLEKHA7, TMEM11, RDH13, CNTNAP3, H1-0, SLC22A5, PPTC7, EIF5A2, OTUD5, UBE3C, IBSP, NF2, GPR83, ARMC10, ADAD1, FLT3, DAPK2, ZNF521, RHOQ, SETD5, HNRNPK, NRSN2, IGF2BP3, NME5, SH3GL3, AQP4, OTUD7B, MRPS14, WNT10B, GPHRB, RBPMS2, TLK2, PLA2G4F, MSRB3, SLC49A3, ITGB8, JPH2, COG3, LSP1, MNS1, VCPIP1, MBIP, CBX3, MYH14, BCL6, ABCC9, NDUFB1, INTS1, SLC44A5, SLX4, FKBP2, SLC29A1, MYO18A, EIF2B1, TEC, NOMO1, PCSK9, MBOAT2, SIX5, CYTL1, PCGF5, FGFR3, SGSM3, GRIA1, FXR1, KCNG1, ABCC2, ACBD5, THSD7B, SLC25A15, AVPI1, ZNF557, SCARA3, IL12A, SLC30A6, MRPS6, ZNF284, ZNF213, CXXC5, MPC2, HPS5, FGD4, RTN4, TMEM106C, OAF, ZXDA

Column: jgenv03p0029s1.xlsx-supplementary_Table_S2-Unnamed_52
Genes (89): PMM2, PPP1R16A, NOSTRIN, CYP4B1, MEFV, SP6, RUNDC3A, TC2N, CBY2, SLC35F2, SLC2A1, ZNF229, NARF, UBXN7, OCRL, SRA1, TFDP1, PEF1, PIK3CG, EAPP, MRPS16, ACTC1, SLF1, PNMA3, SLC10A6, WDR89, KIAA0513, ZXDB, MED27, TRAF7, ATXN2, CGB1, TMEM168, PZP, ADGRA1, CSNK1G2, QSER1, MON2, PLCH1, CTNNA1, SLC25A21, MAD2L1BP, GNB4, ZNF296, CAPSL, PDE2A, PPM1E, QSOX1, COQ10A, LACTB, USP28, DRG1, CERKL, WNT5A, DHX57, CAMK2G, MFN1, GPRIN1, EPRS1, HSD17B7, VWA1, PDE5A, CRLF3, PNKP, EMC4, ATF7IP2, UNC13B, ASXL1, FBXO32, CYB5D1, MCEE, IL3RA, CROT, MICALL1, ABTB1, CHKA, IVNS1ABP, FRMD6, STOML1, RAB23, DCUN1D4, FZD10, RFC1, TIRAP, XYLB, TRAF4, POLR1A, PLAAT2, GBP6
